Paper: PMC10829393
Gene lists read by software from the paper's tables and supplementary files (Rummagene). Names were converted to human gene symbols, whatever the organism studied; row order is not kept.

Column: 40164_2023_468_MOESM3_ESM.xlsx-Sup_Table_2-Target
Genes (88): CALCA VIPR2 MC5R EDNRA FFAR2 TRH SUCNR1 RLN2 PROK2 CXCR4 GRM2 S1PR4 PTGER3 LPAR5 ADRA1D KISS1R MRGPRX1 APLNR FFAR3 LPAR3 IKBKG EDNRB OPRM1 LGALS1 CXCR3 ADRB1 TAC1 ADRB3 ADRA1A PCLAF CCR1 CXCR1 DIO2 GPR68 CCR10 NPY4R OPRD1 CCR6 XCR1 ADRB2 GIP CNR2 P2RY1 PTGER4 OXGR1 CCR3 CXCR5 LPAR1 P2RY2 CCR7 P2RY4 GCGR CRHR1 MCHR2 PTH2 FPR1 HCAR2 FPR2 CCL28 QRFPR CCR5 CXCR6 ADRA2A MRGPRX2 CNR1 PTGER1 MAB21L3 UTS2R CCR2 S1PR1 P2RY12 S1PR5 BRS3 VIPR1 CCR8 OPRK1 CCR4 CRHR2 S1PR3 CCR9 GPR39 OXT CX3CR1 MCHR1 S1PR2 CXCR2 ADRA1B CMKLR1

Column: 40164_2023_468_MOESM3_ESM.xlsx-Sup_Table_4-Genes
Genes (209): MKX ACAT2 CEBPG PCBP3 GINS2 MAP7D2 SH2D5 FBXW10 SPMIP6 PKD1L3 HOXB9 GNLY EPHA8 PILRA SQSTM1 ALB PPP1R15A NAPSA DNAJB13 NFKB2 KLRD1 PNLDC1 ATF3 ART3 PIWIL2 SH3BGR SMOX ENAM GPR35 ADM2 PCK2 SLC1A4 IL20RB SLC1A5 TNFRSF9 LMO1 BTLA XKR3 DLL3 ESRP1 UAP1L1 VGF SLC7A5 MAFF DNAI1 DDIT4 FABP3 SLC6A12 DHRS2 SAPCD2 PARP6 H2AC20 TM4SF1 TINCR NUPR1 TMEM178A AOC2 KCTD11 INHBE LGI2 ASNS SLC7A9 REELD1 SLC30A2 HAP1 CENPE ZNF425 GADD45G SBSN KLKB1 CD300LB COMP CCL26 MT1H MAP3K14 MMP19 KLHDC7B MPP7 STMND1 DLK2 DDIT3 WARS1 ISG20 MT1F BEST2 TMT1A PROK1 DSC1 DNAH12 SLA IL11 CCDC167 SESN2 TBX4 FGF21 CD82 FAM209A OLIG1 DBI OSGIN1 SLC5A5 NWD1 TRIML2 CFAP141 PCLO PCSK2 SLC6A20 SLC38A1 ABCB1 CEBPB GZMM RTN4RL2 SIGLEC1 CCN4 LPAR4 SHH TTC21A CLASRP CARS1 NEBL TRIB3 TYW1B KLF4 CLDN9 UPK1A STC2 CCNB1 GDF15 ENO3 IL4R COLQ UBE2C GCNA DMGDH C1orf162 GALR3 HMGB3 LRRC2 TUBB8 KRT80 PDE11A MYO1A SLC16A6 TSLP CPO AKNA UNC5CL MT3 APBB3 PAPPA2 PIMREG SLC7A3 SLC6A9 CASS4 PTPRH ADCY10 NPC1L1 CCNB2 CDC20 GPNMB DCST2 PTTG1 NPIPB2 LRRC17 YJU2B PPP1R13B ALOXE3 LTA GADD45B SLC3A2 SGCG SLC25A47 ARHGAP27 ERICH5 KIF20A OVGP1 MGAM MYH3 PLA2G4C CSPG5 PDE6G RELB SLC7A11 ALDH1L2 NPIPB6 BEST1 BTBD17 MAMDC2 C19orf38 GAS1 TRIL CHRM4 ACTN2 LYG1 FOLR3 ULBP1 STX3 HMOX1 MGST3 MT1E MVP PCDH12 INSC CFAP43 FSTL4 CHAC1 TP53I11 CHRDL1 MT1G

Column: 40164_2023_468_MOESM3_ESM.xlsx-Sup_Table_5-Genes
Genes (677): CIMIP2C MXD4 SGSM1 RPS6KA2 CCNB1IP1 LRRK1 GNG11 COX20 MYBPC2 RUNX2 LGALS2 FTL MT1G IFT70B PLEKHM3 SHISAL1 SLC4A11 POU3F4 CACNG8 NAPRT FLNC TRAPPC14 SELENBP1 ANXA11 SLC2A1 MT1X RTN4RL1 FBXO39 EIF4EBP3 SORL1 ASMTL RIPOR2 NQO1 RAB3IL1 CENPS RELL2 MVP KBTBD3 DUSP8 NR1D1 DHX34 MEF2D SACK1G LRRC10B PLCD1 ZNF596 ZNF583 BNIP3 PER3 ZBED6 GABRQ MYLK3 PIF1 GFOD1 DHRS3 CYP51A1 ENKUR NEK6 TMEM178A LGI3 GARNL3 NOMO3 SYTL5 WASF2 LANCL2 VEGFA DDN OLIG1 NBAS LUC7L ZMAT4 ALG6 ZDHHC16 INSIG2 SLC1A5 ALDH3B1 MTFP1 EIF4A2 PITPNM3 ZNF677 CUL7 ZBTB7C TENT5B EIF5 PLPPR3 IFT70A VAT1 COQ8A PSAT1 TCTA TTC39A LOXL4 FRY MT1E NXT2 LINGO3 TXNRD1 MDH1B TPI1 MT1H NAP1L3 APOE SRSF2 CAMK2A TOE1 SMAGP PATJ ERN1 PPARGC1A PLEKHA7 NREP BBS12 IFRD1 CDH5 FBXO32 CISH PLPP4 VGF MYO5B TPPP FTH1 KRCC1 ARMC5 HILPDA KIF17 ALK ATAD3B MED11 PPP1R1C KCNK3 HES7 IL34 LRRIQ3 PDZD2 TET1 TNFSF13 SYNE3 AHNAK2 HMGCS1 CDT1 GPR75 PGK1 STAT5A SMOC1 TNFSF10 DUSP6 PYCR3 DIP2B B9D2 ZNF235 TLR4 CEP15 FGFR3 KCNJ16 CCDC181 SERPINE1 ELP6 ALDH1L2 IL33 ID3 DSEL APOL4 STC1 LSP1 THBS2 CYB5D2 SAFB2 SEMA5A APLN EPG5 ARRDC3 CHAC1 ACADSB PIM1 HSD17B14 ADM5 CCDC3 SLC7A1 SLC15A2 GPCPD1 NLRP1 MARS1 HYAL3 CLCN6 BCORL1 ZNF277 ILKAP TXNIP MT1F DNASE2 BLVRB SLC16A3 KCNG1 SLC25A18 BTBD17 ANKRD33B SH2D5 LMTK1 ASS1 KCNE5 PIM3 SLC2A4 ZBTB41 BMX EIF3CL SYT12 NUTM2D ASGR1 TIPARP FLRT3 ZNF326 ZWINT RBM20 SMIM45 ANXA1 YAE1 CARS1 SYTL2 HNRNPDL SARS1 PIGW GARS1 LRP1B GJA3 PPP1R15A SLC7A5 IGFBP2 TADA2A MACROD2 CSRP2 MFAP4 TGFBR3 RASD1 FAM181A IGFBP5 LRP1 CDHR1 FAM162A GBGT1 VDAC3 APOL6 LRRC17 LDHA NPC2 PIK3R3 EFR3A TMC6 PTCHD1 TAMALIN DNAJC30 MUC12 CACNB4 ATP1A3 CYP4F11 EGLN3 SLC25A53 OBSCN QRICH2 FGF21 KIAA1671 ST6GALNAC4 PFKFB4 ITGA9 MAPT UST PROM1 NPPA LHX4 PPARA ANKS3 STC2 FGD3 CREBRF GPNMB CPEB4 SEMA4G CRTAP SLC22A4 SLC12A7 C11orf96 ARHGEF16 GAB2 PGBD1 NKD2 PNRC2 HDAC5 RAB3GAP2 RPS10-NUDT3 REV3L RNF187 PTGDS SH2D3C COG5 PKD2 CMKLR1 GRB14 HPSE TST PRR22 CTXN1 ACOX2 THOC1 FABP3 CFAP184 FOXN3 PLA2G3 DYRK1B ITGB4 RAB3A FOXJ1 TRIM47 NEU3 CAMK2N2 KLF15 CAD CD83 PRUNE2 SNX30 MAPK11 ADAT3 TEDC1 DOCK6 JMY PLBD1 FNIP1 TRMT10B PRTG SRSF3 SLC67A1 PKIB ZNF697 RAB36 RDH5 PARP6 UMODL1 NRROS KLHL24 ATXN2L PNRC1 HMOX1 KDELR3 SMIM3 SLC9A5 HSPG2 INHBE CYP1A1 UFSP1 TMEM234 IKBKE TGFA ST3GAL5 CLBA1 KATNAL2 ADAP1 MYC QPRT MYO15B ZNF217 IRS2 FAM81A SCN3B FBXO9 SLC9A7 MAN2A1 BLTP3A JADE2 STON1 CASQ1 C10orf90 HERPUD1 R3HDM2 BRME1 CCDC169 MICAL2 RNF32 SNRNP25 PDGFB CRELD1 TNR CCDC184 PLPP2 SCG5 ZNG1B TP53INP1 LPAR6 SLC17A5 PPCS CCDC177 BEND5 HLX ARHGEF39 PLD6 ANKRD37 ELF4 MT2A EGR1 TUBE1 AEBP1 ULBP1 SLC2A6 FBXW8 CNNM2 GOLGA6L9 DOP1B FAM111B COL8A2 CENPE DOCK11 PPARGC1B DERL3 RENBP FUT1 ICAM5 SAP30 ARG2 SPRN ELAC1 SMIM19 ARSG SERINC2 GPER1 LCMT2 KAZALD1 IL6R MUS81 TFRC MYO5C GDF15 HNRNPM SEC24D SLC43A1 HAP1 IKBIP RIMS3 NGFR CCDC9B RIMKLA KRT80 LIAT1 PGPEP1 G0S2 NOB1 MRPL1 PHGDH BMF NOTCH4 TRMU CYP27A1 CILP2 DPCD PTX3 NR4A3 IGSF9B DBNL DIP2C KIF1A COL28A1 WASHC3 ALDH3A2 MTERF2 RRAGD POLA1 DDIT4 SEPTIN4 TXNDC17 SLC11A2 ADM LAMP2 NCOA5 ARC FNTB MANBA MAST1 PAPSS2 ZNF594 SYT7 ISLR2 TMEM120A JAK3 CMBL ATPSCKMT ZNF638 PIGP RAB27B CLIC2 DUSP18 CNIH2 ANGPTL4 PRMT6 FGFBP3 DUSP2 STK33 CNR1 MCTP1 NEK11 NNMT MAP3K7CL ADM2 POLE4 HSPA6 NAV2 DDIT3 PAMR1 LONRF3 SLC3A2 SLFN12 SLC47A1 WNT2B ZDHHC22 CXCR4 ADCY8 TNS2 TM4SF1 CALM1 CCNB1 CNN2 TMEM63C PHYHIP PCK2 KCNJ6 ZNF653 NFATC1 UAP1L1 NEU4 WNT5B HMGN3 ADORA1 KCNJ4 SRSF1 MFNG ANKRD34A WSB1 ZBTB7B FDFT1 HSD17B6 PKM SFXN2 VASH2 SRXN1 NRGN HMMR GEM JAG2 LDAF1 HNRNPA2B1 PCNX2 KLF4 OSGIN1 BLTP1 PCGF2 KCNJ11 IL15RA SCN8A ITPR1 STX3 YARS1 RND1 DGCR8 CHRNB2 ARHGDIG ZFPL1 PDK1 BOLA1 NUPR1 GBE1 NRP2 INPP4B IQCB1 STAG1 DNAH11 OSBPL1A LHFPL3 SGO2 FGF1 ZNF805 ARRDC4 LGI1 ADI1 BACE2 RGS10 TMBIM1 XPOT UNC5B CDK18 ITGA10 CPT1C GAD1 VWA1 SQSTM1 ARLN SLC47A2 LRRN3 EIF4B HECTD4 SRRT RTP5 RAB11FIP4 KDM8 RAB7B ATF4 FAM131C AMH CTC1 ZNF425 LRATD2 CDH1 SRSF6 SPRYD4 TRIB3 DDR2 MORN4 MT1M SCN1A DLG4 PFKFB2 MERTK ESPN ZNF778 CCDC157 SMIM10L1 TMEM165 PCYT1B EML2 ENOSF1 WIPI1 FILIP1L ATP10B RBM47 CTH FGFR4 GEN1 SFPQ CECR2 SLC27A1 CRACD TRIM16 TIGD4 HAS2 ALDH3A1 AARS1 PTCHD4 UNC13A FAM149A ICAM1 TNFSF4 GALT GLIS3 S100B EPCIP ASNS LPAR4 CFAP96 PNCK TTC12 ZSCAN5A FERMT3 STK36 CAMK2B FUS S100A6 CHST7 CCDC136 BBOX1 CCL2 ZNF841 RASD2 MXD1 TRA2A ALDH1L1 NEU1 HRK C10orf143 CEP19 SLC7A11 INKA2 HIC1 TUBB4A

Column: 40164_2023_468_MOESM3_ESM.xlsx-Sup_Table_6-Genes
Genes (628): MRPS24 KIAA1549L SEC11C DPY30 PXMP2 TCF20 USF3 IGFBP3 IQGAP3 GFUS UCN2 KITLG PNPLA3 HIPK3 MRPS6 PLEKHG2 SNF8 TFRC MAVS VLDLR ZNF608 CCDC167 NOP10 MRPL33 HMBOX1 KATNAL1 TNIP1 LOC127814297 HECTD4 CPNE7 TTBK2 SBF2 SLC2A3 MTLN ZNF292 MDK VHL GAB1 LOXL2 CLCN6 ATP2B4 ENDOG SRPRB EFR3B IRF9 EHD2 PER2 PHLDA3 BCL9 ANGPTL4 SYNGAP1 COX8A FIS1 SLC16A3 NTSR1 CIAO2B BTBD6 ADAMTS7 KMT2A VEGFA NIPBL CBL FYCO1 OSMR HK2 SMARCD3 NAV2 MALSU1 MCHR1 CRYBG1 ETV6 EEA1 MAPK15 UQCR11 IL1RAP BHLHE40 ALDH3A2 SULF2 TRIAP1 EXOSC1 ZNF713 POLE4 RPA3 MTHFS MYOF ATP11A PDGFRB BOLA3 TST RNF24 NDUFV2 FOS CHST11 RPP21 SELENOH PLCXD1 CHCHD6 LRP8 PPP1R3B SOS1 MRPL23 ARID1A CNR1 TBX6 RPP40 GCNT2 S100A6 MRTFB PLEKHG3 AFF4 PPP1R14A CSGALNACT1 NDUFA13 HELB KLHL29 SSH2 BAZ2A RBP1 TSHZ1 EXOSC4 MPC1 CEP250 SORL1 RPS3A GAS2L3 RAPGEF5 TGOLN2 FAT4 SHANK2 NDUFB6 UNC13A NXPH4 CHD2 L1CAM NTPCR RPL18A HECA ATP1B2 RFX7 PHACTR4 WNT7B CDKN2A COL13A1 CMSS1 DDB2 DCXR P4HA2 DPM3 SLIT1 F2RL2 SRGAP2 JARID2 ALDOC SAC3D1 SYNJ2 MAF REL CEP350 UQCRQ TSSK6 SLC25A48 SPEN MAGOHB ATP5PO TP53I3 PRRC2C EPAS1 JAG1 ITPR2 ATXN1 IL17RD MRPL11 DNAJC19 CIT APC MRPL20 ARRDC4 ACTA2 COX17 SVIL ANK1 CUBN TEAD1 EBPL PNMA6A HEBP2 ARL4C ZC3H12A PLXNA4 KLF7 MYO5A ALPK2 NPTX1 MAML3 CHRNA3 SOCS3 EMP2 SLC7A11 HINT2 CEBPD WDR18 RPS27L AAK1 ATP6V0E1 ITGB3 SEMA4B ARRDC3 ALG5 NPAS2 FOSL2 RPS20 JAKMIP2 TGM2 UQCC5 EP300 BCL6 AKNA MRPL54 SLC10A4 MRPL32 RPL13 RPS18 ST3GAL1 TCAF2 FILIP1L PPFIBP1 OLFM1 ZNF395 GABRE KAT6B ASNS DNAH11 ATP5MK FBLL1 ATAD2B OSGEP ENHO TNC ASXL2 COX7A2 SIPA1L3 SH2B3 ENY2 RNF213 BPTF NBPF19 UBL5 INPP5D COL27A1 FNDC3A GOLGA3 TRAM2 BRI3 AGO2 RERE ARHGAP21 CLIP2 COX16 SSH1 ECE2 SNX27 TMEM160 RGS6 PPIH EYA2 ATP5ME TULP4 KMT2C HELZ DHRS2 USP37 MT1F C12orf57 PPP1R12B RREB1 TIMM8B RBM33 NDUFAB1 LKAAEAR1 ALAS1 ASAP1 XYLT1 LAGE3 THYN1 ATP5MG MYO9A MRPL1 MAP3K9 HOOK3 BLOC1S2 JTB BAX TRMT1 MAP3K14 NDUFB8 AGAP1 LAMTOR4 GABBR2 PCNX1 ATP5PF ESPN R3HDM2 MRPL52 SNRNP25 GOLGA4 TMEM45A ISCU NXT1 FAM219A DLG5 GOLGA8B ITPA BATF3 ABL1 ARHGEF3 KCNK3 CEP170 SERTAD2 EMC9 RPS14 SESN1 TUT7 TNRC6A BRWD3 TRERF1 GTF2A2 PHC3 DDX28 RPS2 MIDEAS EIF2AK2 NICOL1 PLEKHA2 DMBX1 APAF1 KMT2E UQCC2 ALKBH2 UBXN7 NPM3 LPP MRPL36 SLC41A1 ADAP1 ERO1A TIGAR NOTCH3 WNT7A BNIP3L POMK GDF15 PILRB MYO9B MDM4 KIAA1671 TMEM87B CDC42BPA ATP5MJ CHST5 TAOK1 PLXNB3 DGCR6L DST GOLGB1 EGLN1 ZBTB25 USP32 FDXR UBN2 FOXK1 SMDT1 VAMP5 STARD9 NOL4L PHF21A MRPL27 MIA3 CEP290 RPL13A CSPG4 TFAP2C SLC2A1 HIPK2 TCP11L2 PTCH1 INSIG2 ROMO1 ANXA4 ATP6V0B COPS9 MED13L ARHGEF11 TNRC6C MKI67 CDK19 EVC SEMA5B SKI LSM6 PTPRS BCL9L NFAT5 NDUFB7 TET2 ZNF609 SALL1 ATCAY POLR3K STC1 TOMM5 SMG5 RAPGEF2 TRIM16 SCNN1B PXN IL13RA2 PKD1 ISG15 KNL1 KBTBD11 CENPE NBPF12 MYADM MAP1LC3C NDUFA1 CKMT2 ASH1L NDUFA11 SUN2 HBQ1 NCOA6 MRPL49 LRRC3 FZD5 PRKAR1B ANTKMT LENG8 SMIM3 NRP1 MRPL14 EDA2R RPS9 SYNE2 MT1X KIF16B RRBP1 PDK1 CPVL LZTS1 INO80D ARHGAP26 ITPR1 MT1E ZMAT3 ARHGAP29 BDP1 LSM3 ZFC3H1 ROCK1 PTPRD EMP1 TP53I11 NCBP2AS2 SLIRP NTHL1 BRCA2 GLI3 KDM3A ALMS1 RPLP0 NME3 RPL39L SIVA1 PHF3 HIVEP1 POLR2K BAHCC1 GJC1 SCN4B SPRY1 NDUFB1 DLG4 PARD6A ANKRD39 CIC GPATCH8 PFKFB4 DCAF16 MTCL2 SIPA1L2 IRX1 IGFBP4 EGLN3 PRR11 FOXO3B POFUT4 NDUFC2 KIAA1958 COMMD6 KIF13A FIBP PRUNE2 MARCHF4 HIP1 HIC1 ASPM RPSA TPGS1 PROCR YEATS2 NDUFAF8 EGR1 SLK CCN5 AEN NDRG1 ZNF532 RAB11FIP1 DUSP26 ERCC6L2 POLR2L WFIKKN1 EIF4G3 GON4L ZNF70 AK4 ZBED6 NUAK1 GSK3B AKAP12 PFDN4 ATP8B3 ANKRD12 BLTP1 IGFBP5 EMSY RPLP1 CA9 PLAC9 COX7B ZMIZ1 PPFIA4 NCOR1 RPS17 RAC3 SMG1 GSE1 ANAPC11 ADM ZNF397 PIKFYVE REV3L DNAAF4 PSMG3 RLF NDUFA2 LOX IER3 VIM FNBP1 TNRC6B SLC6A6 ATP5MC1 RPS3 BICRAL MRPL41 CXCL14 SEC61B NDUFA12 TRIP6 RAB20 PCSK1N COL15A1 DSCAM RAB3D PEPD KDM6B DDX39B KMT2D RPL8 PHPT1 MRPL34 TPR PLAAT3 CALCRL PSME2 MAP3K1 MAML2 CELSR3 CHST6 AURKAIP1 POU2F1 BEX1 ZMYND8 CECR2 RPL7 XRN1 TET1 RPL37A NIN CNTRL DUSP2 CDH5 SPNS2 PLPP3 ROCK2 CREBBP SASH1 AHNAK2 ATP6V0D1 COX14 COXFA4L2 NUBP2 NRN1 KLHL35 SLC22A23 AFF1 GOLGA8A ZFHX4 TMEM208 MRPL12 ZNHIT1 MT1G COL6A3 GAMT MICOS13 APOC1 CAPN5

Column: 40164_2023_468_MOESM3_ESM.xlsx-Sup_Table_7-ID; 40164_2023_468_MOESM3_ESM.xlsx-Sup_Table_7-Gene_name
Genes (7): MT1F CENPE GDF15 SLC7A11 MT1E ASNS MT1G
